Paper: PMC12020985
Source: Rummagene, which extracts columns of genes from supplementary tables. Genes are given as human symbols even where the study used another organism, and not in the table's order.

Column: MNFR-69-e70008.nxml-TABLE_1-Unnamed_0
Genes (8): CPT1A SDHB ENO2 SDHA HK1 GALK1 PALD1 NSDHL

Column: MNFR-69-e70008.nxml-TABLE_2-Unnamed_0
Genes (6): GPX8 GSR SLC6A9 SRXN1 GCLC NQO1
